Paper: PMC8573438
Source: Rummagene, which extracts columns of genes from supplementary tables. Genes are given as human symbols even where the study used another organism, and not in the table's order.

Column: atm-09-19-1505.nxml--Target_genes
Caption: regulating crucial osteogenic signaling pathway factors, including Smad-dependent BMP/TGF-β, Wnts, RUNX and FOXs (see **Table 1**)  The circRNAs-miRNAs-mRNAs axis during osteoblast differentiation and bone-formation–BMP6BMP7GDF5Smad6*FNDC5/Irisin/Smad1/5Smad3β-CateninYAP1Wnt5bRUNX1RUNX2ZEB1RUNX3FOXO1FOXP1
Genes (10): BMP6 BMP7 FOXO1 FOXP1 GDF5 RUNX1 RUNX2 RUNX3 YAP1 ZEB1
